Source: Rummagene, which extracts columns of genes from supplementary tables. Genes are given as human symbols even where the study used another organism, and not in the table's order.

Genes (688): ABCC6, ACKR4, ACOT1, ACOT2, ACSM2A, ACSM2B, ACSM5, ACTR3B, ACTR3C, AGAP4, AGAP5, AGAP6, AGAP9, AKR1C1, AKR1C2, ALG10, ALG10B, ALPG, ALPP, AMY1A, AMY1B, AMY1C, AMY2A, ANAPC1, ANKRD20A1, ANKRD30A, ANKRD30B, ANKRD36, ANKRD36B, ANKRD36C, ANXA8, ANXA8L1, APOBEC3A, APOBEC3B, AQP12A, AQP12B, ARHGEF35, ARHGEF5, ARL17B, ASAH2, ASAH2B, BET1L, BMP8A, BMP8B, BOLA2, BOLA2-SMG1P6, BOLA2B, C1QTNF9, C1QTNF9B, C2orf78, C4A, C4B, CATSPER2, CCDC144A, CCDC200, CCDC74A, CCDC74B, CCL3L1, CCL3L3, CCL4L2, CCZ1, CCZ1B, CD177, CDK11A, CDK11B, CDR2, CDRT15, CDRT15L2, CEL, CENPVL1, CENPVL2, CES1, CFC1, CFC1B, CGB3, CGB5, CGB8, CHRFAM7A, CHRNA7, CKMT1A, CKMT1B, CLEC18A, CLEC18B, CLEC18C, CNTNAP3, CNTNAP3B, CORO1A, COX10, CR1, CROCC, CSAG1, CSAG2, CSAG3, CSH1, CSH2, CT45A1, CT45A2, CT45A3, CT45A5, CT45A6, CT45A7, CT45A8, CT47A1, CT47A2, CT47A3, CT47A4, CT47A5, CT47A6, CT47A7, CT47B1, CT55, CTAG1A, CTAG1B, CTAG2, CTAGE15, CTAGE4, CTAGE6, CTAGE9, CTRB1, CTRB2, CXorf51A, CXorf51B, CYP21A2, CYP2D6, DDTL, DEFA1, DEFA1B, DEFA3, DEFB103A, DEFB103B, DEFB104A, DEFB104B, DEFB105A, DEFB105B, DEFB106A, DEFB106B, DEFB107A, DEFB107B, DEFB4A, DEFB4B, DHRS4, DHRS4L2, DHX40, DMBT1, DMRTC1, DMRTC1B, DTX2, DUSP22, EIF3C, EIF3CL, EIF5AL1, EOLA1, EOLA2, EPPK1, ERVV-1, ERVV-2, ETDA, ETDB, F8, F8A1, F8A2, F8A3, FAM120A, FAM153A, FAM156A, FAM156B, FAM185A, FAM236A, FAM236B, FAM236C, FAM236D, FAM25C, FAM25G, FAM86B1, FAM86B2, FAM90A10, FAM90A14, FAM90A22, FAM90A23, FAM90A26, FAM90A8, FAM90A9, FBXW10, FBXW10B, FCGBP, FCGR1A, FCGR2B, FCGR3A, FCGR3B, FFAR3, FLG, FLNC, FOXD4, FOXD4L1, FOXD4L3, FOXD4L4, FOXD4L5, FOXD4L6, FOXO3B, FRG2, FRG2B, FRMPD2, GAGE1, GAGE10, GAGE12B, GAGE12C, GAGE12D, GAGE12E, GAGE12F, GAGE12G, GAGE12H, GAGE12J, GAGE13, GAGE2A, GAGE2E, GBA1, GGTLC3, GOLGA6A, GOLGA6B, GOLGA6C, GOLGA6D, GOLGA6L1, GOLGA6L10, GOLGA6L22, GOLGA6L4, GOLGA6L6, GOLGA6L9, GOLGA8A, GOLGA8B, GOLGA8F, GOLGA8G, GOLGA8H, GOLGA8J, GOLGA8K, GOLGA8M, GOLGA8N, GOLGA8O, GOLGA8Q, GOLGA8R, GOLGA8S, GOLGA8T, GPAT2, GPHRA, GPHRB, GPR42, GPRIN2, GRAP, GRAPL, GSTT4, GTF2H2, GTF2H2C, GTF2I, GTF2IRD2, GTF2IRD2B, GYPA, GYPB, H2AB1, H2AB2, H2AB3, H2AC18, H2AC19, H3C14, H3C15, H4C14, H4C15, HBA1, HBA2, HBG1, HBG2, HBM, HBZ, HERC2, HIC2, HNRNPCL1, HNRNPCL2, HRNR, HSFX1, HSFX2, HSFX3, HSFX4, HSPA1A, HSPA1B, HYDIN, IGFN1, IKBKG, IL9R, INAVA, IQSEC3, ISY1-RAB43, KCTD5, KIAA1586, KIR2DL1, KIR2DL3, KRABD5, KRT81, KRT86, LCLAT1, LGALS7, LGALS7B, LGALS9B, LGALS9C, LILRA6, LILRB3, LIMS1, LIMS3, LIMS4, LOC102724197, LRRC37A, LRRC37A2, LRRC37A3, M6PR, MAGEA2, MAGEA2B, MAGEA3, MAGEA6, MAGEA9, MAGEA9B, MAGED4, MAGED4B, MALL, MBD3L2, MBD3L2B, MBD3L3, MBD3L4, MBD3L5, MCTP2, MMP23B, MRGPRX1, MSTO1, MTLN, MTRF1L, MTX1, MUC1, MUC12, MUC20, MUC3A, MUC5AC, NADK, NAIP, NBPF1, NBPF10, NBPF11, NBPF12, NBPF14, NBPF15, NBPF19, NBPF20, NBPF26, NBPF3, NBPF4, NBPF6, NBPF9, NCF1, NEB, NOMO1, NOMO2, NOMO3, NOTCH2, NOTCH2NLA, NOTCH2NLB, NOTCH2NLC, NOTCH2NLR, NPIPA1, NPIPA2, NPIPA3, NPIPA5, NPIPA7, NPIPA8, NPIPB11, NPIPB12, NPIPB13, NPIPB15, NPIPB2, NPIPB3, NPIPB4, NPIPB5, NPIPB6, NPIPB7, NPIPB8, NPIPB9, NPY4R, NPY4R2, NSF, NSUN5, NUDT4, NUDT4B, NUTM2A, NUTM2B, NUTM2D, NUTM2E, NUTM2F, NUTM2G, NXF2, NXF2B, OCLN, OPN1LW, OPN1MW, OPN1MW2, OR11H12, OR11H2, OR1D5, OR2T11, OR2T2, OR2T29, OR2T3, OR2T34, OR2T35, OR2T5, OR3A3, OR4F16, OR4F17, OR4F21, OR4F5, OTOA, OTUD7A, OXCT2, PAGE2, PAGE2B, PARG, PCDHGB1, PCDHGB2, PCMTD1, PCSK7, PDE4DIP, PDPK1, PDPR, PDZK1, PGA3, PGA4, PGA5, PHC1, PLGLB1, PLGLB2, PMS2, PNMA6A, POLR2J, POLR2J2, POLR2J3, POM121, POM121C, POMZP3, POTEB, POTEB3, POTEE, POTEF, POTEG, POTEH, POTEI, POTEJ, POTEM, PPIAL4C, PPIAL4D, PPIAL4E, PPIAL4F, PPIAL4H, PPIE, PPIP5K1, PRAMEF10, PRAMEF13, PRAMEF14, PRAMEF15, PRAMEF18, PRAMEF25, PRAMEF26, PRAMEF33, PRAMEF5, PRAMEF6, PRAMEF7, PRAMEF8, PRAMEF9, PRB1, PRB2, PRR20A, PRR20B, PRR20C, PRR20D, PRR20E, PRR23D1, PRR23D2, PSG11, PTPN20, QTGAL, RAB43, RABL2B, RAET1L, RASA4, RASA4B, RFPL4A, RFPL4AL1, RGPD1, RGPD2, RGPD3, RGPD4, RGPD5, RGPD8, RHCE, RHD, RHOXF2, RHOXF2B, RIMBP3C, RLN1, RLN2, RMND5A, RNF103-CHMP3, ROPN1, ROPN1B, RSPH10B, RSPH10B2, RSRP1, RUMY1, RUMY3, RUMY4, SAA1, SAA2, SAA2-SAA4, SERHL2, SIGLEC11, SIGLEC14, SIGLEC5, SLC35E2B, SLX1B, SMN1, SMN2, SNX6, SORD, SP140, SP140L, SPACA5, SPACA5B, SPAG11A, SPAG11B, SPANXA1, SPANXA2, SPANXB1, SPANXC, SPANXD, SPATA31A1, SPATA31A3, SPATA31A6, SPATA31A7, SPATA31D3, SPATA31D4, SPATA31F1, SPDYE13, SPDYE14, SPDYE15, SPDYE16, SPDYE17, SPDYE2, SPDYE2B, SPDYE6, SPDYE8, SPDYE9, SPIN2A, SPIN2B, SPRN, SRGAP2, SRGAP2B, SRGAP2C, SSU72L1, SSU72L2, SSU72L3, SSU72L4, SSU72L5, SSX2, SSX2B, SSX4, SSX4B, STRC, SULT1A1, SULT1A3, SULT1A4, SYCE1, SYT15, TAF11L10, TAF11L3, TAF11L4, TAF11L5, TAF11L6, TAF11L7, TAF11L8, TAF11L9, TAGLN, TBC1D26, TBC1D3, TBC1D3B, TBC1D3D, TBC1D3E, TBC1D3G, TBC1D3H, TBC1D3I, TBC1D3K, TBCD, TCAF1, TCAF2, TCP11X1, TCP11X2, TEX28, THOC3, TMEM185A, TMLHE, TMSB15B, TNXB, TOP3B, TP53TG3B, TP53TG3C, TP53TG3D, TP53TG3F, TPRX1, TPSAB1, TPSB2, TPTE, TRIM16, TRIM43, TRIM43B, TRIM49, TRIM49C, TRIM49D1, TRIM49D2, TRIM61, TRIM64, TRIM64B, TRIM73, TRIM74, TTLL2, TUBB8B, TVP23B, TVP23C, TVP23C-CDRT4, UBTFL1, UGT2B15, UGT2B17, ULBP2, UPK3B, UPK3BL1, UPK3BL2, USP17L1, USP17L10, USP17L11, USP17L12, USP17L15, USP17L18, USP17L19, USP17L2, USP17L20, USP17L21, USP17L22, USP17L23, USP17L24, USP17L25, USP17L26, USP17L27, USP17L28, USP17L29, USP17L3, USP17L30, USP17L4, USP17L5, USP17L7, USP17L8, USP18, VCX, VCX2, VCX3A, VCX3B, WASHC1, WASHC2A, WASHC2C, WHR1, XAGE1A, XAGE1B, ZC3H11B, ZNF124, ZNF286A, ZNF417, ZNF443, ZNF492, ZNF587, ZNF595, ZNF705B, ZNF705D, ZNF705G, ZNF799, ZNF98, ZNG1A, ZNG1B, ZNG1E, ZNG1F
Column: 41586_2023_5895_MOESM3_ESM.xlsx-S10-Unnamed_5
Caption: of the alignment of sequence reads, our strategy was assembly driven (Extended Data Fig. **1**)  This file contains Supplementary Tables 1–14

Genes (688): ABCC6, ACKR4, ACOT1, ACOT2, ACSM2A, ACSM2B, ACSM5, ACTR3B, ACTR3C, AGAP4, AGAP5, AGAP6, AGAP9, AKR1C1, AKR1C2, ALG10, ALG10B, ALPG, ALPP, AMY1A, AMY1B, AMY1C, AMY2A, ANAPC1, ANKRD20A1, ANKRD30A, ANKRD30B, ANKRD36, ANKRD36B, ANKRD36C, ANXA8, ANXA8L1, APOBEC3A, APOBEC3B, AQP12A, AQP12B, ARHGEF35, ARHGEF5, ARL17B, ASAH2, ASAH2B, BET1L, BMP8A, BMP8B, BOLA2, BOLA2B, C1QTNF9, C1QTNF9B, C2orf78, C4A, C4B, CATSPER2, CCDC144A, CCDC200, CCDC74A, CCDC74B, CCL3L3, CCL4L2, CCZ1, CCZ1B, CD177, CDK11A, CDK11B, CDR2, CDRT15, CDRT15L2, CEL, CENPVL1, CENPVL2, CES1, CFC1, CFC1B, CGB3, CGB5, CGB8, CHRFAM7A, CHRNA7, CKMT1A, CKMT1B, CLEC18A, CLEC18B, CLEC18C, CNTNAP3, CNTNAP3B, CORO1A, COX10, CR1, CROCC, CSAG1, CSAG2, CSAG3, CSH1, CSH2, CT45A1, CT45A2, CT45A3, CT45A5, CT45A6, CT45A7, CT45A8, CT47A1, CT47A2, CT47A3, CT47A4, CT47A5, CT47A6, CT47A7, CT47B1, CT55, CTAG1A, CTAG1B, CTAG2, CTAGE15, CTAGE6, CTAGE9, CTRB1, CTRB2, CXorf51A, CXorf51B, CYP21A2, CYP2D6, DDTL, DEFA1, DEFA1B, DEFA3, DEFB103A, DEFB103B, DEFB104A, DEFB104B, DEFB105A, DEFB105B, DEFB106A, DEFB106B, DEFB107A, DEFB107B, DEFB4A, DEFB4B, DHRS4, DHRS4L2, DHX40, DMBT1, DMRTC1, DMRTC1B, DTX2, DUSP22, EIF3C, EIF3CL, EIF5AL1, EOLA1, EOLA2, EPPK1, ERVV-1, ERVV-2, ETDA, ETDB, F8, F8A3, FAM120A, FAM153A, FAM156A, FAM156B, FAM185A, FAM236A, FAM236B, FAM236C, FAM236D, FAM25C, FAM25G, FAM86B1, FAM86B2, FAM90A10, FAM90A14, FAM90A16, FAM90A17, FAM90A18, FAM90A19, FAM90A22, FAM90A23, FAM90A26, FAM90A8, FAM90A9, FBXW10, FBXW10B, FCGBP, FCGR1A, FCGR2B, FCGR3A, FCGR3B, FFAR3, FLG, FLNC, FOXD4, FOXD4L1, FOXD4L3, FOXD4L4, FOXD4L5, FOXD4L6, FOXO3B, FRG2, FRG2B, FRMPD2, GAGE1, GAGE10, GAGE12B, GAGE12C, GAGE12D, GAGE12E, GAGE12F, GAGE12G, GAGE12H, GAGE12J, GAGE13, GAGE2A, GBA1, GGTLC3, GOLGA6A, GOLGA6B, GOLGA6C, GOLGA6D, GOLGA6L1, GOLGA6L10, GOLGA6L22, GOLGA6L4, GOLGA6L6, GOLGA6L9, GOLGA8A, GOLGA8B, GOLGA8F, GOLGA8G, GOLGA8H, GOLGA8J, GOLGA8K, GOLGA8M, GOLGA8N, GOLGA8O, GOLGA8Q, GOLGA8R, GOLGA8S, GOLGA8T, GON4L, GPAT2, GPHRA, GPHRB, GPR42, GPRIN2, GRAP, GRAPL, GSTT4, GTF2H2, GTF2H2C, GTF2I, GTF2IRD2, GTF2IRD2B, GYPA, GYPB, H2AB1, H2AB2, H2AB3, H3C14, H3C15, H4C14, H4C15, HBA1, HBA2, HBG1, HBG2, HBM, HBZ, HERC2, HIC2, HNRNPCL1, HNRNPCL2, HRNR, HSFX1, HSFX2, HSFX3, HSFX4, HSPA1A, HSPA1B, HYDIN, IGFN1, IKBKG, IL9R, INAVA, IQSEC3, ISY1-RAB43, KCTD5, KIAA1586, KIR2DL1, KIR2DL3, KRABD5, KRT81, KRT86, LCLAT1, LGALS7, LGALS7B, LGALS9B, LGALS9C, LILRA6, LILRB3, LIMS1, LIMS3, LIMS4, LOC112267897, LOC647264, LRRC37A, LRRC37A2, LRRC37A3, M6PR, MAGEA2, MAGEA2B, MAGEA3, MAGEA6, MAGEA9, MAGEA9B, MAGED4, MAGED4B, MALL, MBD3L2, MBD3L2B, MBD3L3, MBD3L4, MBD3L5, MCTP2, MMP23B, MRGPRX1, MSTO1, MTLN, MTRF1L, MTX1, MUC1, MUC12, MUC20, MUC3A, MUC5AC, NADK, NAIP, NBPF1, NBPF10, NBPF11, NBPF12, NBPF14, NBPF15, NBPF19, NBPF20, NBPF26, NBPF3, NBPF4, NBPF6, NBPF9, NCF1, NEB, NOMO1, NOMO3, NOTCH2, NOTCH2NLA, NOTCH2NLB, NOTCH2NLC, NOTCH2NLR, NPIPA1, NPIPA2, NPIPA3, NPIPA5, NPIPA7, NPIPA8, NPIPB11, NPIPB12, NPIPB13, NPIPB15, NPIPB2, NPIPB4, NPIPB5, NPIPB6, NPIPB7, NPIPB8, NPIPB9, NPY4R, NPY4R2, NSF, NSUN5, NUDT4, NUDT4B, NUTM2A, NUTM2B, NUTM2D, NUTM2E, NUTM2F, NUTM2G, NXF2, NXF2B, OCLN, OPN1LW, OPN1MW, OPN1MW2, OR11H12, OR11H2, OR1D5, OR2T11, OR2T2, OR2T29, OR2T3, OR2T34, OR2T35, OR2T5, OR3A3, OR4F16, OR4F17, OR4F21, OR4F5, OTOA, OTUD7A, OXCT2, PAGE2, PAGE2B, PARG, PCDHGB1, PCDHGB2, PCMTD1, PCSK7, PDE4DIP, PDPK1, PDPR, PDZK1, PGA3, PGA4, PGA5, PHC1, PI4KA, PLGLB1, PLGLB2, PMS2, PNMA6A, POLR2J, POLR2J2, POLR2J3, POM121, POM121C, POMZP3, POTEB, POTEB3, POTEE, POTEF, POTEG, POTEH, POTEI, POTEJ, POTEM, PPIAL4E, PPIAL4F, PPIAL4H, PPIE, PPIP5K1, PRAMEF10, PRAMEF13, PRAMEF14, PRAMEF15, PRAMEF18, PRAMEF25, PRAMEF26, PRAMEF33, PRAMEF5, PRAMEF6, PRAMEF7, PRAMEF8, PRAMEF9, PRB1, PRB2, PRR20A, PRR20B, PRR20C, PRR20D, PRR20E, PRR23D1, PRR23D2, PSG11, PTPN20, PWWP4, QTGAL, RAB43, RABL2B, RAET1L, RASA4, RASA4B, RFPL4A, RFPL4AL1, RGPD1, RGPD2, RGPD3, RGPD4, RGPD5, RGPD8, RHCE, RHD, RHOXF2, RHOXF2B, RIMBP3C, RLN1, RLN2, RMND5A, RNF103-CHMP3, ROPN1, ROPN1B, RSPH10B, RSPH10B2, RSRP1, RUMY1, RUMY3, RUMY4, SAA1, SAA2, SAA2-SAA4, SERHL2, SIGLEC11, SIGLEC14, SIGLEC5, SLC2A3, SLC35E2B, SLX1B, SMN1, SMN2, SNX6, SORD, SP140, SP140L, SPACA5, SPACA5B, SPAG11A, SPAG11B, SPANXA1, SPANXA2, SPANXB1, SPANXC, SPANXD, SPATA31A1, SPATA31A3, SPATA31A6, SPATA31A7, SPATA31D3, SPATA31D4, SPATA31F1, SPDYE13, SPDYE14, SPDYE15, SPDYE16, SPDYE17, SPDYE2, SPDYE2B, SPDYE6, SPDYE8, SPDYE9, SPIN2A, SPIN2B, SPRN, SRGAP2, SRGAP2B, SRGAP2C, SSU72L1, SSU72L2, SSU72L3, SSU72L4, SSU72L5, SSX2, SSX2B, SSX4, SSX4B, STRC, SULT1A1, SULT1A3, SULT1A4, SYCE1, SYT15, SYT15B, TAF11L10, TAF11L3, TAF11L4, TAF11L5, TAF11L6, TAF11L7, TAF11L8, TAF11L9, TAGLN, TBC1D26, TBC1D3, TBC1D3B, TBC1D3D, TBC1D3E, TBC1D3G, TBC1D3H, TBC1D3I, TBC1D3K, TBCD, TCAF1, TCAF2, TCP11X1, TCP11X2, TEX28, THOC3, TMEM185A, TMLHE, TMSB15C, TNXB, TOP3B, TP53TG3B, TP53TG3C, TP53TG3D, TP53TG3F, TPRX1, TPSAB1, TPSB2, TPTE, TRIM16, TRIM43, TRIM43B, TRIM49, TRIM49C, TRIM49D1, TRIM49D2, TRIM61, TRIM64, TRIM64B, TRIM73, TRIM74, TTLL2, TUBB8B, TVP23B, TVP23C, TVP23C-CDRT4, UBTFL1, UGT2B15, UGT2B17, ULBP2, UPK3B, UPK3BL1, UPK3BL2, USP17L1, USP17L10, USP17L11, USP17L12, USP17L15, USP17L18, USP17L19, USP17L2, USP17L20, USP17L21, USP17L22, USP17L24, USP17L25, USP17L26, USP17L27, USP17L28, USP17L29, USP17L3, USP17L30, USP17L4, USP17L5, USP17L7, USP17L8, USP18, USP32, VCX, VCX2, VCX3A, VCX3B, WASHC1, WASHC2A, WASHC2C, WHR1, XAGE1A, XAGE1B, ZC3H11B, ZNF124, ZNF286A, ZNF417, ZNF443, ZNF451, ZNF492, ZNF587, ZNF595, ZNF705B, ZNF705D, ZNF705G, ZNF799, ZNF98, ZNG1A, ZNG1B, ZNG1C, ZNG1E, ZNG1F
Column: 41586_2023_5895_MOESM3_ESM.xlsx-S10-Unnamed_6
Caption: of the alignment of sequence reads, our strategy was assembly driven (Extended Data Fig. **1**)  This file contains Supplementary Tables 1–14

Genes (152): ABCC6, ACOT2, AKR1C1, AKR1C2, AMY1A, AMY1B, AMY1C, ANKRD36, AQP12B, C4A, C4B, CCDC74B, CCZ1, CCZ1B, CDRT15, CDRT15L2, CES1, CHRNA7, CKMT1B, CLEC18A, CLEC18B, CLEC18C, CNTNAP3, CNTNAP3B, CROCC, CSH1, DEFB104A, DEFB104B, DEFB105B, DEFB107A, DOC2A, DTX2, EIF3C, EIF3CL, FAM153A, FAM86B1, FAM86B2, FCGR2B, FCGR3A, FCGR3B, GAGE12H, GAGE12J, GAGE2A, GOLGA6A, GOLGA6D, GOLGA6L4, GOLGA8A, GOLGA8F, GOLGA8G, GOLGA8J, GOLGA8K, GOLGA8N, GOLGA8O, GOLGA8Q, GOLGA8R, GOLGA8T, GRAPL, GTF2H2, GTF2H2C, GTF2IRD2, GTF2IRD2B, HBA1, HBA2, KCTD13, LGALS7, LGALS7B, LGALS9B, LGALS9C, LILRA6, LILRB3, LOC102724197, LRRC37A2, LRRC37A3, MAGED4, MBD3L2, MBD3L3, MSTO1, NBPF1, NCF1, NOMO2, NOMO3, NPIPA7, NPIPA8, NPIPB13, NPIPB15, NPIPB4, NPIPB5, NPIPB8, NUTM2B, NUTM2D, NUTM2E, OPN1MW2, PCSK7, PDE4DIP, PDPK1, PGA3, PGA4, PINX1, PLGLB1, PLGLB2, POLR2J2, POLR3E, POTEB, POTEE, POTEH, POTEI, POTEJ, POTEM, PPIP5K1, PRAMEF14, PRAMEF6, PRAMEF7, PRR23D1, PTPN20, QTGAL, RABL2B, RASA4, RASA4B, RFPL4AL1, RGPD8, RHOXF2, RHOXF2B, RSPH10B, RSPH10B2, RSRP1, RUMY4, SERHL2, SEZ6L2, SLX1B, SMN2, SPACA5, SPACA5B, SPAG11B, SPANXD, SULT1A3, SYT15, TBCD, THOC3, TMLHE, TP53TG3D, TPSAB1, TRIM49, TRIM49C, TRIM64B, TRIM73, TRIM74, TUBB8B, TVP23B, UQCRC2, WDR73, ZNG1A, ZNG1E
Column: 41586_2023_5895_MOESM3_ESM.xlsx-S11-Unnamed_9
Caption: of the alignment of sequence reads, our strategy was assembly driven (Extended Data Fig. **1**)  This file contains Supplementary Tables 1–14

Genes (151): ABCC6, ACOT2, AKR1C1, AKR1C2, AMY1A, AMY1B, AMY1C, ANKRD36, AQP12B, C4A, C4B, CCDC74B, CCZ1, CCZ1B, CDRT15, CDRT15L2, CES1, CHRNA7, CKMT1B, CLEC18A, CLEC18B, CLEC18C, CNTNAP3, CNTNAP3B, CROCC, CSH1, DEFB104A, DEFB104B, DEFB105B, DEFB107A, DOC2A, DTX2, EIF3C, EIF3CL, FAM153A, FAM86B1, FAM86B2, FCGR2B, FCGR3A, FCGR3B, GAGE12H, GAGE12J, GAGE2A, GOLGA6A, GOLGA6D, GOLGA6L4, GOLGA8A, GOLGA8F, GOLGA8G, GOLGA8J, GOLGA8K, GOLGA8N, GOLGA8O, GOLGA8Q, GOLGA8R, GOLGA8T, GRAPL, GTF2H2, GTF2H2C, GTF2IRD2, GTF2IRD2B, HBA1, HBA2, KCTD13, LGALS7, LGALS7B, LGALS9B, LGALS9C, LILRA6, LILRB3, LRRC37A2, LRRC37A3, MAGED4, MBD3L2, MBD3L3, MSTO1, NBPF1, NCF1, NOMO3, NPIPA7, NPIPA8, NPIPB13, NPIPB15, NPIPB4, NPIPB5, NPIPB8, NUTM2B, NUTM2D, NUTM2E, OPN1MW2, PCSK7, PDE4DIP, PDPK1, PGA3, PGA4, PINX1, PLGLB1, PLGLB2, POLR2J2, POLR3E, POTEB, POTEE, POTEH, POTEI, POTEJ, POTEM, PPIP5K1, PRAMEF14, PRAMEF6, PRAMEF7, PRR23D1, PTPN20, QTGAL, RABL2B, RASA4, RASA4B, RFPL4AL1, RGPD8, RHOXF2, RHOXF2B, RSPH10B, RSPH10B2, RSRP1, RUMY4, SERHL2, SEZ6L2, SLX1B, SMN2, SPACA5, SPACA5B, SPAG11B, SPANXD, SULT1A3, SYT15, TBCD, THOC3, TMLHE, TP53TG3D, TPSAB1, TRIM49, TRIM49C, TRIM64B, TRIM73, TRIM74, TUBB8B, TVP23B, UQCRC2, WDR73, ZNG1A, ZNG1C, ZNG1E
Column: 41586_2023_5895_MOESM3_ESM.xlsx-S11-Unnamed_10
Caption: of the alignment of sequence reads, our strategy was assembly driven (Extended Data Fig. **1**)  This file contains Supplementary Tables 1–14

Paper: PMC10172114 (part 2 of 2)
